Paper: PMC12230348
Gene lists read by software from the paper's tables and supplementary files (Rummagene). Names were converted to human gene symbols, whatever the organism studied; row order is not kept.

Column: BRB3-15-e70657-s001.xlsx-Table_S4-DEGs-Table_S4_DEGs_in_frailty_and_robust
Genes (210): LOC107984449, THBS1, ENOSF1, PLD1, ZNF804A, RAPGEF4, LRP12, PTPRQ, CACNG8, AK5, UBALD2, LRRC63, SLC24A2, FBLN7, DHCR24, ARID4B, CAGE1, SPATA6L, HGSNAT, ATP2A1, MELTF, HYCC1, KIR2DS4, CIMAP1A, TET1, KCNA1, SKIL, GPRIN3, SH3D19, VPS13B, ZNF274, EPHB1, GTF2A2, UGGT2, TRIM24, TEX26, DENND2B, EEF1AKMT4-ECE2, TMC3, KCNH6, RHBDF1, C13orf42, SIN3A, KRT73, UGT3A1, VANGL1, CPLANE2, TAF1, PELI2, GLRX2, NUDT19, KIAA0586, COX5B, CDC37, EFTUD2, MYLK2, SHE, MCF2, UGT2B7, PDLIM7, NFATC2, TMED3, PACSIN2, PRG2, CAB39, DCN, TP53INP1, ZNF280D, SLC25A37, BRMS1L, SNX5, IRF9, DRC11, MSRB3, HS3ST2, APC, PRTN3, THSD7A, HEMK2, DNAJC13, OR2S2, SH3BGRL, OLFML2B, H3C4, JAG1, CASP14, ACSM1, TRIM27, ONECUT3, TAF4, ACTN3, NCK2, PRKAA2, TFEC, ATP1A3, NAA15, DLEU7, S100A8, ACTL8, TRIB2, DEFB104A, IL12RB2, RNF185, MYH10, CDC42BPB, ADAT3, MCC, TAF2, MZT2A, ERLEC1, HDAC2, PPP2R5A, FBXO32, LOC101929805, NLRP10, HSPA5, FGFR2, MAST4, VXN, SLC2A3, AMER1, PDCL, PRDM12, GABBR1, GPAT3, KLF8, ECE2, GABRB2, SMCO3, TMEM39A, RAB3B, DIAPH2, PTDSS1, TMEM106A, BTK, TMEM87B, OCM, PFKM, CNGB1, LASP1NB, MAFF, MCU, MRPL35, DPY19L3, SDCBP2, HNRNPR, CLEC2D, ZHX3, KHDRBS2, ELAVL2, IGSF5, EPRS1, CEP290, GAD2, SERTM2, ZNF568, IDO2, SHB, SSH1, ZC3H8, CD164, CYB5R1, SLC38A12, ACSBG1, ERMARD, TNFAIP6, ARGLU1, NOTCH2, MMP26, CYP2A6, ATF5, PRAMEF6, NDST3, STX7, IL31RA, OSTF1, CHODL, SLC47A1, RUFY2, PSMD11, MUC1, TET2, MPV17, SLC7A14, FLRT3, EMCN, CRYBG1, FKBP5, KCNB1, DEFB134, CMKLR1, DIRAS1, PYGL, ERI2, SLC2A7, FAM13B, SINHCAF, BRD2, FBLIM1, IRS2, LRRC38, ARHGAP28, RASA4B, OR7C2, SLC45A2, ZNF624, OR2T27, KCNA6, NLGN1, POLR3E

Column: BRB3-15-e70657-s001.xlsx-Table_S6-Hub_genes-Unnamed_1
Genes (10): TAF4, BRMS1L, SINHCAF, HDAC2, TAF1, ARID4B, SIN3A, TET1, TAF2, TET2
